Paper: PMC5173043
Gene lists read by software from the paper's tables and supplementary files (Rummagene). Names were converted to human gene symbols, whatever the organism studied; row order is not kept.

Column: oncotarget-07-41067.nxml--Symbol
Caption: vehicle-treated control. Interestingly, YLL545 altered the expression of several VEGFR2-independent regulators (more than ± **1**)  Genes regulated by YLL545ITGAVENGTHBS1FN1TEK
Genes (5): FN1, ENG, THBS1, TEK, ITGAV
